Paper: PMC11475864
Gene lists read by software from the paper's tables and supplementary files (Rummagene). Names were converted to human gene symbols, whatever the organism studied; row order is not kept.

Column: cancers-16-03344.nxml-Table_1-Gene_Fusion_Transcript
Genes (11): ALK, BCOR, CIC, FGFR1, FGFR2, FGFR3, GZMM, MN1, PATZ1, RAF1, ROS1
